Gene lists read by software from the paper's tables and supplementary files (Rummagene). Names were converted to human gene symbols, whatever the organism studied; row order is not kept.

Genes (7): ATP5PF, F2, F3, F5, F7, F8, F9
Column: polymers-14-02132.nxml--Denoted
Caption: in anhydrous ethanol, which are denoted as F1, F2, F3, F4, and F5, respectively (**Table 1**)  Data for preparations and optimizationsF1F2F3F4F5F6F7F8F9

Paper: PMC9182575
